Gene lists read by software from the paper's tables and supplementary files (Rummagene). Names were converted to human gene symbols, whatever the organism studied; row order is not kept.

Genes (6): TTN, ELMO1, PDE3A, NOS1AP, PTPRG, ARHGAP10
Column: v1.xml-Table_3-Unnamed_15

Paper: PMC2760953
